Paper: PMC11083997
Source: Rummagene, which extracts columns of genes from supplementary tables. Genes are given as human symbols even where the study used another organism, and not in the table's order.

Column: ijms-25-04589.nxml-Table_1-Upregulated_Genes_Mitotic
Genes (27): ARL6IP1 ASPM BUB1 CCNA2 CDC20 CENPE CEP55 DEPDC1 DLGAP5 GAS2L3 HMMR KIF14 KIF20A KIF20B KIF4A KNL1 KNSTRN NEK2 NUF2 NUSAP1 PIMREG PLK1 PRR11 SAPCD2 SGO2 TPX2 VANGL1

Column: ijms-25-04589.nxml-Table_2-Downregulated_Genes_Interphase
Genes (14): BRD2 CCNE1 CDC6 DTL E2F1 FBXL20 FRAT1 IFI27L1 MCM5 PPP1R3C RMI2 UNG ZMYND19 ZNF367
